Gene lists read by software from the paper's tables and supplementary files (Rummagene). Names were converted to human gene symbols, whatever the organism studied; row order is not kept.

Genes (72): CSNK1A1, ACTR2, GTF2I, CCNL2, IDS, ANK2, PICALM, RBM3, CD47, ANKRD36, APP, RPS21, ZNF280D, OXR1, GPHN, RTN4, DCLK2, DNM1L, ATP8A1, SPTAN1, PUS7, PDE4DIP, DTNA, ZEB1, MYL6, AGFG1, GIPC1, MDH2, ATP6V1H, NRCAM, CTNNA1, GLUL, DLG2, CALM1, ATE1, KIAA1191, CLTC, PUM2, HNRNPA2B1, CDC42BPA, CAST, PREPL, DDX17, SPAG9, SLAIN1, RBM14, RPLP1, TMBIM6, DNAJC6, PRMT2, SH3GLB1, CLASP2, MORF4L2, PDHA1, HYCC2, PITPNB, REPIN1, MACROH2A1, HSPH1, CTSB, SNRPN, HMGB1, SH3GLB2, PKNOX2, LIMCH1, PTP4A2, SORBS1, RICTOR, DST, PHYHIP, RPS24, TTC3
Column: NIHMS1547525-supplement-2.xlsx-AS_events_wTIA1_binding_peaks-Cassette_alternative_splicing_events_FDR_0_05_in_AD_vs_healthy_control_brain_tissue_with_TIA1_iCLIP_binding_signatures
Caption: discovered to be significantly up- or downregulated (FDR < 0.05) in the PS19 cortex (**Table S1**)

Paper: PMC6941411
